Source: Rummagene, which extracts columns of genes from supplementary tables. Genes are given as human symbols even where the study used another organism, and not in the table's order.

Genes (218): ABCC4 ACTN2 ACVR1B ADAP1 ADGRA2 ADH1C AEN AHRR AKR1B15 ANKFY1 ANKMY1 ANPEP AP3M2 ARHGAP22 ARHGAP25 ARHGAP26 ARID5B ARMC2 ARRB1 ATG16L2 ATP9A AURKC AVPR1B BCL11B BCL7A BMERB1 BRDT C11orf42 C2CD2L C2orf80 CACHD1 CACNA1D CASZ1 CBX5 CD28 CD44 CDH13 CDH9 CHD3 CNP CNTN1 CNTN5 CNTNAP2 COL23A1 COL9A2 CPNE7 CRISPLD2 CTNNA2 D2HGDH DDIT4 DGKA DIP2C DNAJB13 EFCC1 ERVV-2 ESM1 ESRRG ETS1 ETV6 F2RL3 FAAP20 FAM111B FAM174B FBXL18 FGF23 FOXO1 FRMD4A FSTL3 FYN GABRR3 GFI1 GNA12 GNG7 GP5 GPRIN3 GRM2 HDAC1 HECW2 HIPK2 HIVEP3 HMGA2 HPGDS IGF1R IL16 INF2 INPP5F ITGB1BP1 ITPK1 JAKMIP1 JAML JMJD8 KCNE4 KCTD10 KIFC3 KLK2 LCP2 LCT LDLRAD4 LIPF LMNA LMO2 LMO7 LRATD2 LRP5 LYRM4 MAD1L1 MAGI1 MALL MAML2 MAN1C1 MAP2K1 MCF2L MECOM MFSD2B MIDEAS MMAA MYOM1 NAP1L4 NAV1 NEK6 NEUROD4 NINJ2 NRROS NSMCE1 NTF3 NXPH2 OR2T27 OR6C4 PALM PANK4 PCED1B PCMTD1 PDLIM1 PDPN PIK3IP1 PIK3R5 PITPNC1 PIWIL1 PKIG PLB1 PLD6 PLEK PLXNC1 POLK PPARG PRDM11 PRDM16 PRDM7 PRKCB PRKCZ PRR23C PRRC2B PRSS23 PTK2 PTPRN2 RABGAP1L RAD51B RFPL2 RMND5A RPTOR RTP5 RUNX1 SBNO2 SGIP1 SGPP2 SHB SHISA7 SKI SLAMF7 SLC12A5 SLC23A2 SLC24A3 SLC36A4 SLC44A1 SLC6A3 SLC9A3 SMAD3 SMARCA2 SMIM3 SNED1 SNTG2 SOX7 SUN1 SYTL1 TARP TBC1D14 TBC1D19 TBC1D5 TBCD TEX29 TFAP2C TIAM1 TM4SF1 TMEM131L TNIK TNRC6B TNXB TP73 TPK1 TPST1 TRPS1 TSPAN4 TTC38 TULP4 USP44 UXS1 VAMP2 VAPA VARS1 XKR6 XYLT1 YPEL2 ZC3H12D ZC3H3 ZFAND2A ZNF385D ZNF423 ZNF48
Column: mmc2.xlsx-S2_A-B-Unnamed_2
Caption: Supplementary data 2

Genes (223): ABCC4 ABLIM1 ACTN2 ACVR1B ADAP1 ADGRA2 ADH1C AHRR AKR1B15 ANKFY1 ANPEP ANXA6 AP3M2 ARHGAP22 ARHGAP26 ARID5B ARMC2 ARRB1 ASCC3 ATG16L2 ATP6V1B2 ATP9A AURKC AVPR1B BARX2 BCL11B BCL7A BZW2 C2orf80 CACNA1D CBX5 CCDC68 CD28 CD44 CDH9 CDV3 CFDP1 CHD3 CHMP4B CNTN5 CNTNAP2 COL23A1 COL9A2 CPAMD8 CPNE7 CRISPLD2 CRYBA4 CTNNA2 DACH1 DDIT4 DGKA DIP2C DNAJB13 DNM3 DOCK8 EFCC1 ERVV-2 ESM1 ESRRG ETS1 ETV6 F2RL3 FAM111B FAM174B FBXL18 FGF23 FOXO1 FRMD4A FSTL3 FYN GALNT7 GFI1 GNA12 GNG7 GP5 GPCPD1 GPRIN3 GRM2 GRP HIPK2 HIVEP3 HMGA2 HPGDS HTT IGF1R INF2 INPP5F ITGB1BP1 ITPK1 IYD JAML JMJD8 KCNE4 KCNMA1 KCTD10 KIAA1958 KIFC3 LAMA3 LCT LDLRAD4 LMNA LMO2 LMO7 LRATD2 LRCOL1 LRIG1 LRP5 LZTS1 MAD1L1 MAGI1 MALL MAP2K1 MCF2L MCF2L2 MECOM MFSD2B MGAT3 MIDEAS MMAA MYH9 MYO1G MYOM1 NBR1 NEUROD4 NF1 NFE2L2 NINJ2 NPPA NRROS NSMCE1 NXPH2 OR2B6 OR2T27 OR6C4 OSBPL1A PARP11 PCED1B PDE1C PDE7B PDZD2 PIK3IP1 PIK3R5 PIWIL1 PKIG PLB1 PLEK POLK PPARG PRDM11 PRDM16 PRDM7 PRKCB PRKN PRR23C PRRC2B PRSS23 PTAFR PTK2 PTPRN2 RAD51B RARA RBMS1 RMND5A RORA RPAP2 RPTOR RTP5 SBNO2 SFMBT2 SGPP2 SHB SHISA7 SIK3 SKI SLAMF7 SLC15A4 SLC23A2 SLC24A3 SLC28A3 SLC9A3 SLCO5A1 SMIM3 SNED1 SNTG2 SPATA16 SRM SUCNR1 SUN1 TAB2 TANK TAOK3 TARP TBC1D14 TBC1D5 TBCD TEX29 TIAM1 TLE3 TM4SF1 TMEM131L TMEM185B TNIK TNRC18 TNRC6B TPST1 TRPM4 TRPS1 TSHZ1 TSPAN4 TTC38 UBASH3B UEVLD UXS1 VAPA WEE1 XKR6 XYLT1 YPEL2 ZC3H12D ZC3H3 ZMIZ1 ZNF385D ZNF423
Column: mmc2.xlsx-S2_A-B-Unnamed_15
Caption: Supplementary data 2

Genes (164): ABCC4 ACTN2 ACVR1B ADAP1 ADGRA2 ADH1C AHRR AKR1B15 ANKFY1 ANPEP AP3M2 ARHGAP22 ARHGAP26 ARID5B ARMC2 ARRB1 ATG16L2 ATP9A AURKC AVPR1B BCL11B BCL7A C2orf80 CACNA1D CBX5 CD28 CD44 CDH9 CHD3 CNTN5 CNTNAP2 COL23A1 COL9A2 CPNE7 CRISPLD2 CTNNA2 DDIT4 DGKA DIP2C DNAJB13 EFCC1 ERVV-2 ESM1 ESRRG ETS1 ETV6 F2RL3 FAM111B FAM174B FBXL18 FGF23 FOXO1 FRMD4A FSTL3 FYN GFI1 GNA12 GNG7 GP5 GPRIN3 GRM2 HIPK2 HIVEP3 HMGA2 HPGDS IGF1R INF2 INPP5F ITGB1BP1 ITPK1 JAML JMJD8 KCNE4 KCTD10 KIFC3 LCT LDLRAD4 LMNA LMO2 LMO7 LRATD2 LRCOL1 LRP5 MAD1L1 MAGI1 MALL MAP2K1 MCF2L MECOM MFSD2B MGAT3 MIDEAS MMAA MYO1G MYOM1 NEUROD4 NINJ2 NPPA NRROS NSMCE1 NXPH2 OR2T27 OR6C4 PCED1B PIK3IP1 PIK3R5 PIWIL1 PKIG PLB1 PLEK POLK PPARG PRDM11 PRDM16 PRDM7 PRKCB PRR23C PRRC2B PRSS23 PTK2 PTPRN2 RAD51B RFC2 RMND5A RPTOR RTP5 SBNO2 SGPP2 SHB SHISA7 SKI SLAMF7 SLC23A2 SLC24A3 SLC9A3 SMIM3 SNED1 SNTG2 SUN1 TARP TBC1D14 TBC1D5 TBCD TEX29 TIAM1 TM4SF1 TMEM131L TMEM185B TNIK TNRC6B TPST1 TRPS1 TSPAN4 TTC38 UXS1 VAPA XKR6 XYLT1 YPEL2 ZC3H12D ZC3H3 ZEB2 ZNF385D ZNF423
Column: mmc2.xlsx-S3-Gene; mmc2.xlsx-S11-Unnamed_3
Caption: Supplementary data 2

Genes (397): A4GNT ABCG1 ABRA ADAMTS16 ADAMTS3 ADARB2 ADCK5 ADGRA1 ADGRD1 ADSL AGO2 AHRR ALOX5 ALOXE3 ANKRD28 ANKRD33B APLP2 APTX ARHGAP22 ARHGAP25 ARHGAP26 ARL3 ASCL2 ATG16L2 ATL2 ATP11A ATP9A AUNIP BCAT1 BCL7A BIK BMERB1 BNIP3 BRINP3 C10orf90 C19orf81 C5AR1 CACNA2D1 CAPZB CARD14 CAST CBX5 CCDC15 CCDC85A CCDC9 CD14 CDS1 CDYL2 CECR2 CELF1 CFAP221 CFAP46 CFAP90 CHL1 CHN2 CHST8 CLUH CNTN1 CNTN5 COL23A1 COL9A1 COL9A2 CPLX1 CPM CREB5 CRISP2 CRISPLD2 CRTAC1 CSMD1 CSNK1D CTNNA2 CYP26C1 CYP2E1 CYTIP DGKA DIP2C DOCK3 DTNA DZIP1L ECEL1 EFCC1 EFHB EFNB2 EGFR EIF3D EIF4G3 EIF5A2 EMILIN3 ENOX1 ENPP6 EOMES ERVV-2 ESRRB ESRRG ETS2 ETV6 ETV7 EXT1 F10 F2RL1 F2RL3 FAAP20 FAM135B FAM43A FBXL18 FBXO17 FBXO33 FCGBP FGF12 FGF23 FNDC1 FNIP2 FOXK2 FRMD4A FSHR FSTL3 FUCA1 FXR1 FZD7 GAB1 GAPVD1 GATA2 GCNT2 GFI1 GFI1B GLRX3 GMDS GNAS GPR26 GPR55 GPRC5C GPRIN3 GRB10 GSAP GTF3C5 HAL HIPK2 HIVEP3 HLA-B HMGN4 HMHB1 HOATZ HOMER2 HOXA7 HS6ST1 HSF2 IDH3B IFNLR1 IFT140 IGF2BP1 IL17C IL1R1 IQGAP2 ISG15 ITCH ITLN1 ITPK1 ITPKB JAML JDP2 JPH1 KCNG2 KCNT2 KCTD10 KIAA1755 KIF25 KLHL2 KLHL40 KLK12 KLK2 KNDC1 KRT12 LARGE1 LBR LMNA LMO2 LOX LPCAT1 LRP5 LRPAP1 LRRC25 LRRC27 LRRC32 LRRC47 LRRC8B LUM LY6K LYPD5 LYRM2 MAD1L1 MAGI1 MAN1C1 MAP3K13 MAP7 MAP9 MARVELD3 MAS1L MBD1 MBOAT1 MCF2L MED12L MICAL2 MIDEAS MIEF1 MLF2 MLPH MOB1B MROH5 MS4A15 MSI2 MSL2 MTCL3 MTMR7 MVB12B MYL12B MYO1B MYOM2 MYRF N4BP2L1 NALF1 NAV2 NCAM1 NEUROD4 NID1 NIM1K NKAIN2 NOL9 NPBWR1 NR2C2 NSG2 NT5C2 NTM NXN NXPH2 NXPH4 OCEL1 OLFM1 OPCML OR12D3 OR6C4 OSBP OXNAD1 PAM PARVA PASK PATL2 PBX3 PCDHB11 PCDHB3 PDE4A PDE6B PDGFD PDGFRL PEAR1 PEX5L PGBD5 PHACTR2 PIK3R5 PITPNC1 PIWIL1 PLAT PLCL2 PLCXD2 PLEK2 PLEKHM3 PLPPR4 PLSCR2 PNPT1 POLE POLK PPARG PPFIBP1 PPP4R4 PRDM2 PRKAR1B PRKG1 PRMT5 PRR15 PRSS23 PRSS3 PRSS38 PRSS50 PSMD7 PTGER2 PTK2B PTPDC1 PTPN12 PTPN7 PTPRK PTPRN2 RAB37 RAD51B RALB RAPGEF2 RASGRP1 RASSF9 RBM17 RBM28 RFLNB RGMA RIN2 RIPOR2 RND3 RORB RPH3AL RSPH6A RTN4R RUNX1 SACK1A SCAF8 SCG2 SDCCAG8 SDK1 SDR39U1 SEC14L1 SEC61G SEMA3C SGPP2 SH2D4B SHANK2 SIGLEC12 SIRAL2 SKAP2 SLAMF7 SLC15A4 SLC17A5 SLC23A2 SLC30A5 SLC35E4 SLC9A3 SLC9B1 SLCO3A1 SLMAP SLX4IP SMAD3 SMIM3 SMYD5 SNED1 SNRNP48 SNTG1 SOD1 SORBS2 SORCS2 SOSTDC1 SPECC1 SPMAP2L SPRED3 SPX SSBP3 SSC5D ST3GAL1 STARD7 STK32C STX2 TBCCD1 TCF7L1 TCIRG1 TESMIN TG THNSL2 TM4SF5 TMEM116 TMEM51 TMEM87B TMPO TNFRSF19 TNIK TNXB TP73 TRIM35 TRPM2 TRPS1 TSPO TTC22 TTLL10 UCN3 UMODL1 UNC79 USP29 UXS1 VARS1 VAV2 VGLL4 VPS37B ZC3H3 ZFHX3 ZIM3 ZNF217 ZNF354A ZNF536 ZNF562 ZNF578 ZNF619 ZNF638 ZNF668 ZNF777 ZSCAN5A
Column: mmc2.xlsx-S4_A-D-Unnamed_2
Caption: Supplementary data 2

Genes (227): ABCA1 ABRA ACAT1 ADAP1 ADARB2 ADGRA1 ADSL AGPS AHRR ALG9 ANTXR1 AQP1 ARHGAP22 ARHGAP26 ARHGAP42 ARMC1 ATG16L2 BCL2 BMERB1 BNIP3 C19orf81 CACNA1D CACNA2D1 CAPZB CARD14 CCDC15 CD14 CDH13 CELF1 CFAP221 CFAP46 CFAP90 CHN2 CNTN1 CNTNAP2 COL23A1 COL9A2 CPAMD8 CPM CREB5 CRISP2 CRTAC1 CSMD1 CSNK1D CYP2E1 CYTIP DIP2C DTNA EEA1 EED EFL1 EI24 EMILIN3 EOMES ERVV-2 ESRRB ETS2 EXOC6B EXT1 F2RL3 FANCC FBXL18 FGF23 FKBP5 FOXK2 FOXP2 FRMD4A FSTL3 FUCA1 FZD7 GAB1 GALNT13 GFI1 GJD2 GNAS GNE GSE1 HAL HIVEP3 HMHB1 HOATZ HOMER2 HS6ST1 HSD17B7 HSF2 IL19 IRAK2 ITLN1 ITPK1 ITPKB JDP2 KAT6A KCNG2 KCTD10 KDR KIAA1755 KIDINS220 KIF25 KLK12 KLK2 KRT12 LARGE1 LMNA LMO2 LPCAT1 LRP5 LRPAP1 LRRC32 LUM LY6K MAD1L1 MAGI1 MAP3K13 MAP7 MED12L MED13L MOB1B MSI2 MSL2 MYO1G MYOM1 MYRF NALF1 NAT1 NAV2 NBR1 NCALD NCAM1 NDUFAF6 NF1 NIM1K NOL9 NPPA NT5C2 NTM NXPH2 OCIAD2 OLFM1 OPCML OR6C4 OXNAD1 PAFAH1B1 PARVA PASK PDE2A PDE6B PDGFRL PDILT PEX5L PGBD5 PHACTR2 PIK3R5 PIWIL1 PLAT PLEKHA2 PLEKHM3 PLSCR2 PNPT1 POLK PPARG PPFIBP1 PPP2R2C PRDM2 PRSS23 PSMD7 PTGER2 PTPDC1 PTPN7 PTPRN2 RAD51B RARA RBM17 RIN2 RNF145 RNF216 RPAP2 RPH3AL RUNX1 SACK1A SCAF11 SDCCAG8 SDK1 SEC14L1 SEMA3C SH2D4B SHANK2 SKAP2 SLAMF7 SLC15A4 SLC17A5 SLC35E4 SLMAP SLX4IP SMIM3 SMYD5 SORCS2 SORT1 SPRED3 STARD7 STK32C TAOK3 TESMIN TG TMEM116 TMEM87B TNFRSF19 TNXB TP73 TRIM16 TSTD2 TTLL10 TYW1 UBR5 UCN3 UGT3A2 UMODL1 UNC79 UXS1 VPS37B ZC3H3 ZMIZ1 ZNF217 ZNF354A ZNF536 ZNF562 ZNF578 ZNF609
Column: mmc2.xlsx-S4_A-D-Unnamed_12
Caption: Supplementary data 2

Genes (114): ADAM19 ADAM22 ADCY2 ADGRA2 ADH1C AHRR ALOX5AP ANKMY1 ANKRD11 ANPEP ARHGAP26 ATG16L2 ATP8B4 AURKC BCL7A BCO1 BRDT C10orf67 C1orf174 C20orf96 C2CD2L CACHD1 CACNG4 CAMTA1 CARS1 CHD3 CHRD CLK1 CMYA5 CNP CNTNAP2 COL19A1 COL23A1 COL2A1 CYP27A1 DIP2C DOCK8 ETS2 F2RL3 FAM174B FBXL18 FDXR FGR FOXN3 FSTL3 GABBR1 GCNT2 GFI1 GNA12 GP5 GRM2 GRP HGF HIVEP3 HK1 IL12RB2 IL16 ITGA11 ITPK1 JAML KIFC3 KIRREL3 KIT LMO2 LPCAT1 LRATD2 LYRM4 MAN2B1 MATN2 MCF2L MICAL1 MICB NEK6 NOTUM NRROS NSMCE1 OLFM3 OR4K14 PACSIN1 PCDH9 PDE6G PIK3R5 PITPNC1 PKIG PLEK PPM1F PPP1R13L PRDM9 PRSS36 PRX RABGAP1L RCAN1 RTP5 SDK1 SLC15A4 SLC44A2 SMARCA2 SNED1 SYNC SYTL1 TARP TBCD TMEM184A TMEM190 TMEM232 TSPAN4 TTC38 TUBGCP3 TXNDC8 USF3 VWA7 WNT6 ZMIZ1 ZNF385D
Column: mmc2.xlsx-S4_A-D-Unnamed_21
Caption: Supplementary data 2

Genes (99): ADGRA2 ADH1C AHRR ALOX5AP AMACR ANKMY1 ANKRD11 ANPEP ARHGAP26 ATG16L2 ATP8B4 AURKC BCL7A BRDT C20orf96 CACNG4 CAMTA1 CARS1 CLK1 CMYA5 CNP CNTNAP2 COL23A1 CRB1 CRYBA4 CSTA CYP27A1 ETV6 F2RL3 FAM53B FBXL18 FBXO22 FGR FSTL3 GABBR1 GFI1 GNA12 GP5 GRM2 HIVEP3 ITGA11 ITPK1 JAML KCNJ1 KIRREL3 LIG4 LMO2 LPCAT1 LRATD2 LRP5 LYRM4 MAN2B1 MAP2K1 MCF2L MGAT3 MICAL1 MYO1G NBR1 NFE2L2 NOTUM NPPA NRROS NSMCE1 OR10AG1 OR4K14 PACSIN1 PARP11 PCDH9 PDE7B PIK3R5 PKHD1L1 PKIG PLEK PRDM9 PRX RABGAP1L RARA RPAP2 RTP5 SLC15A4 SNED1 SUCNR1 SYNC SYTL1 TAB2 TARP TBCD TMEM184A TMEM232 TNRC18 TSPAN4 TTC38 TUBGCP3 USF3 VWA7 WNT6 XKR4 XYLT1 ZNF385D
Column: mmc2.xlsx-S4_A-D-Unnamed_31
Caption: Supplementary data 2

Genes (55): ANPEP BCL11B CFAP44 CFHR4 CHD7 CNTN1 COL18A1 CST7 CWF19L2 DGKA EPHA8 FAM174B FANK1 FKRP GCSAML GLIS1 GP5 HABP2 HECW2 HIVEP3 HOPX IER5 IL16 IL1R1 ITGA8 IZUMO1R LARGE1 LYST MICB NTM PAK5 PCDHB4 PIP4K2A PIWIL1 PRDM9 PRKAR1B PRR23C PTPRN2 RAD51B RADIL RBPMS RFPL2 RIMBP2 RPTOR SEMA3E SLC30A9 SLC43A2 SLC6A3 TAOK3 TDRP TNNT1 VAMP2 ZDHHC14 ZNF577 ZNF827
Column: mmc2.xlsx-S5A-B-Unnamed_2
Caption: Supplementary data 2

Genes (32): ADIPOR2 ANPEP BCL11B CFAP44 CHD7 CHRNB4 CNTN1 EPHA8 FAM174B FKRP GCSAML GLIS1 HECW2 HIVEP3 HOPX KLHL29 LARGE1 NTM PIWIL1 PRDM9 PTPRN2 RAD51B RADIL RFPL2 RIMBP2 RPTOR SEMA3E SLC6A3 TNNT1 ZDHHC14 ZNF577 ZNF827
Column: mmc2.xlsx-S5A-B-Unnamed_15
Caption: Supplementary data 2

Genes (29): ANPEP BCL11B CFAP44 CHD7 CNTN1 EPHA8 FAM174B FKRP GCSAML GLIS1 HECW2 HIVEP3 HOPX LARGE1 NTM PIWIL1 PRDM9 PTPRN2 RAD51B RADIL RFPL2 RIMBP2 RPTOR SEMA3E SLC6A3 TNNT1 ZDHHC14 ZNF577 ZNF827
Column: mmc2.xlsx-S6-Gene; mmc2.xlsx-S11-Unnamed_13
Caption: Supplementary data 2

Genes (310): ABAT ABLIM2 ABR ABTB2 ACSL3 ACTN2 ADARB2 ADCYAP1 AHRR AICDA AKAP8L ANKRD33B ANP32E APH1B APLP2 ARHGAP18 ARHGAP22 ARHGEF10 ARHGEF7 ARMH3 ARPP19 ASCL4 ATF7 ATP13A4 ATXN7L1 B3GALNT1 B4GALNT3 B4GALNT4 BAIAP2 BAIAP2L2 BCL11B BCL7A BLVRA C18orf21 C1QL3 C5orf63 C7orf25 C8orf74 CAB39L CACNA1D CACNA1E CACNG2 CADM3 CATSPER4 CCDC17 CCNP CD163L1 CD244 CD93 CDIP1 CFAP161 CFTR CHN2 CHRAC1 CLDN12 CLEC11A CNIH2 CNN1 CNNM2 CNPY1 CNTN1 COL26A1 COL9A2 COX4I2 CPM CPQ CSNK1D CTDSP2 CTSS CYB5R2 CYP2D7 DBX2 DEF8 DEFA5 DEFB118 DENND1A DGLUCY DLC1 DPP6 DUSP6 EIF2AK4 EMILIN3 ENOX1 EPHX2 ESPNL EVI5L EXD2 EXO5 EYS FABP5 FAM151B FAM174B FANCD2OS FER FEZF2 FGF12 FHAD1 FNDC1 GAB4 GALNT15 GALR1 GAPDH GBP5 GCC2 GPR6 GPX5 GRID1 GRM1 GRM4 GRM6 GSTP1 HDAC2 HGF HIVEP3 HLA-DMB HLA-DOA HOXC9 HOXD9 HTR2A IBTK IFFO1 IL1R1 IL4I1 INSL3 ITM2C IZUMO1R KASH5 KCNG1 KCNH2 KCP KDR KHDC1 KIAA0513 KIAA1614 KLHDC7B KLK10 KPNA1 KRT40 L3MBTL3 LDB3 LDHAL6A LGI1 LILRB4 LRCH3 LRFN1 LRP1B LRRC8B LTBP3 LY6K MAD1L1 MAP3K20 MAT1A MOBP MPRIP MRGPRX4 MT3 MYEF2 MYO5A MYO6 MYO7A MYORG MYRF MYRIP NARS1 NCAPG2 NDRG4 NECTIN4 NEK5 NEXN NHERF2 NID1 NINJ2 NOC3L NOL9 NRG1 NRXN1 NSUN4 NT5C2 NTM NTSR2 NUDT12 NXN NXNL1 NXPH4 ODAM OR1E2 OR4D2 OR6K2 PACS2 PAK1 PAM PAMR1 PCBP3 PCED1B PDLIM3 PGBD5 PIGQ PIK3CD PITPNC1 PLCB2 PLEKHB1 PLEKHG4 PLPP2 POMC POP5 PPM1J PPP1R18 PRELID2 PRKAG1 PRKD1 PRKN PRLR PRSS36 PSMA8 PTCHD4 PTS PWP1 RAPGEF5 RASA3 RASSF2 RBFOX1 RBFOX3 RBM17 RCAN2 RDH12 RGL3 RIMBP2 RIN2 RPL37A RPN1 RPRD1A RPTOR RRAGD SARM1 SBNO2 SEMA3E SEMA5A SETD9 SH2B2 SHANK1 SHANK3 SHROOM3 SIGLEC8 SIPA1 SLC22A15 SLC36A4 SLC4A4 SMAD2 SNRPD1 SNTA1 SORBS1 SORCS2 SOSTDC1 SPDYC SPIRE2 SPTLC1 ST3GAL1 SYCE1 SYK SYN3 SYNE1 SYT9 TAP2 TCIRG1 TCL1A TCL1B TECTA TENT4A TFG TM4SF1 TM4SF18 TMED3 TMEM108 TMEM184B TMEM263 TMEM44 TMEM87B TNFRSF19 TNK2 TNNT1 TOX3 TRABD TRAPPC9 TRIM26 TRIM40 TSSC4 TTLL12 TTYH3 UBE2E2 UBR5 UCK2 USP54 USP6NL VGLL4 VIPR2 VPS26A VPS8 ZDHHC14 ZFHX4 ZFYVE9 ZNF217 ZNF354A ZNF562 ZNF568 ZNF577 ZNF79 ZNF790 ZNF80 ZNF835 ZSCAN1
Column: mmc2.xlsx-S7_A-D-Unnamed_2
Caption: Supplementary data 2

Genes (140): ABCA1 ACTN2 ACY3 ADARB2 AICDA ANKS1A APLP2 ARHGAP22 ARHGEF10 ARID1A ARPP19 ASTN1 B4GALNT3 B4GALNT4 BAIAP2L2 BBS9 BCL11B BCL7A BLVRA C18orf21 C5orf63 CACNA1E CATSPER4 CCDC68 CD163L1 CDIP1 CFTR CHN2 CHRNB1 CNN1 CNNM2 CNTN1 CNTN2 COL9A2 CPQ CSNK1D CTDSP2 DLC1 DUSP6 EIF2AK4 ENOX1 ESPNL FABP5 GALNT15 GAPDH GRM4 GSTP1 HLA-DMB HTR2A IL1R1 IL4I1 INSL3 ITM2C KASH5 KDR KIAA0513 KIAA0753 KIF21A LDB3 LGI1 LTBP3 MAD1L1 MAP3K20 MCC MLLT1 MLN MOBP MPRIP MSRB2 MYRF NECTIN4 NEK6 NOL9 NOSIP NT5C2 NTM NTN1 NUDT12 NXNL1 NXPH4 OR10H3 PAK1 PCED1B PDE1C PGBD5 PHACTR1 PLCL2 PLPP2 PPP1CC PRLR PRSS36 PSMA8 PTCHD4 PTGR3 RAB1A RAB31 RAB3IP RBFOX3 RBM17 RHAG RIMBP2 RPTOR RRAS2 SACM1L SDC2 SEMA5A SETD9 SH2B2 SHANK1 SLC36A4 SLC6A4 SORCS2 SORT1 SOSTDC1 ST18 SYK TAF4B TAOK3 TBC1D19 TECTA TENT4A TM4SF1 TM4SF18 TMED3 TMEM184B TMEM263 TMEM87B TNFRSF19 TOP2B TOX3 TRAPPC9 TRIM40 TUSC3 UCK2 VAMP2 VIPR2 VPS26A ZNF217 ZNF562 ZNF577
Column: mmc2.xlsx-S7_A-D-Unnamed_12
Caption: Supplementary data 2

Genes (54): ANKRD22 ARHGAP26 ARHGEF19 ARMC2 BARHL2 BCL11B C1S CDC42EP3 CDH4 CHD7 CHST11 CLDN15 CNDP2 CST7 DGKA ERCC1 ETS1 EXOC3 FGR FKRP GP5 GSK3A HABP2 HNF4A KRT38 LIMK1 MAML2 METRNL MICAL2 MTMR7 OSBPL3 PACSIN1 PAX8 PDE4D PIWIL1 PLA2G7 PLD6 PLEK PRDM8 PRDM9 PRKAR1B PRKCZ RAI1 RPTOR SBNO2 SLC6A3 SLC9A4 SRD5A2 SUN1 TAOK3 TCF7 TF TP53BP2 TPRG1
Column: mmc2.xlsx-S7_A-D-Unnamed_21
Caption: Supplementary data 2

Genes (27): ANKRD28 ARHGAP26 ARMC2 ASAP1 BCL11B CHD7 EDIL3 ETS1 FKRP KLHL29 LIMK1 METRNL MICAL2 OSBPL3 PACSIN1 PAX8 PIWIL1 PLD6 PRDM8 PRDM9 PRR23C RAI1 RPTOR SLC6A3 TAOK3 TCF7 TP53BP2
Column: mmc2.xlsx-S7_A-D-Unnamed_31
Caption: Supplementary data 2

Genes (87): ABCC4 ACVR1B ADAP1 ADH1C AHRR AKR1B15 ANPEP AP3M2 ARHGAP26 ARRB1 ATG16L2 AURKC C2orf80 CBX5 CD28 CDH9 CHD3 CNTN5 CTNNA2 DNAJB13 ERVV-2 ETS1 F2RL3 FAM174B FGF23 FOXO1 FRMD4A GNA12 GNG7 GRM2 HIPK2 HIVEP3 HMGA2 HPGDS INPP5F JAML KCNE4 LDLRAD4 LMNA LMO2 LMO7 LRATD2 LRCOL1 MALL MAP2K1 MECOM MGAT3 MMAA MYO1G NEUROD4 NSMCE1 OR6C4 PCED1B PIK3IP1 PIWIL1 PKIG PLB1 PLEK POLK PPARG PRDM7 PRKCB PRRC2B PTPRN2 RAD51B SBNO2 SHB SLAMF7 SLC24A3 SLC9A3 SMIM3 SUN1 TBC1D14 TIAM1 TM4SF1 TMEM185B TNIK TNRC6B TPST1 TRPS1 TTC38 UXS1 VAPA XYLT1 YPEL2 ZC3H12D ZNF385D
Column: mmc2.xlsx-S9-Unnamed_1
Caption: Supplementary data 2

Genes (101): ACTN2 ADGRA2 AHRR ANKFY1 ANPEP ARHGAP22 ARID5B ARMC2 ATG16L2 ATP9A AURKC AVPR1B BCL11B BCL7A CACNA1D CD44 CDH9 CHD3 CNTNAP2 COL23A1 COL9A2 CPNE7 CRISPLD2 DDIT4 DGKA DIP2C DNAJB13 EFCC1 ESM1 ESRRG ETV6 F2RL3 FAM111B FBXL18 FGF23 FRMD4A FSTL3 FYN GFI1 GNA12 GP5 GPRIN3 GRM2 HIVEP3 IGF1R INF2 ITGB1BP1 ITPK1 JMJD8 KCTD10 KIFC3 LCT LRCOL1 LRP5 MAD1L1 MAGI1 MCF2L MFSD2B MIDEAS MYO1G MYOM1 NINJ2 NPPA NRROS NXPH2 OR2T27 PIK3R5 PLEK PRDM11 PRDM16 PRDM7 PRR23C PRSS23 PTK2 PTPRN2 RAD51B RMND5A RPTOR RTP5 SGPP2 SHISA7 SKI SLC23A2 SMIM3 SNED1 SNTG2 SUN1 TARP TBC1D5 TBCD TEX29 TMEM131L TPST1 TRPS1 TSPAN4 TTC38 UXS1 XKR6 ZC3H3 ZNF385D ZNF423
Column: mmc2.xlsx-S9-Unnamed_9
Caption: Supplementary data 2

Paper: PMC10716859
